Gene lists read by software from the paper's tables and supplementary files (Rummagene). Names were converted to human gene symbols, whatever the organism studied; row order is not kept.

Genes (24): APC, ATM, BRCA1, BRCA2, CADM1, CDH13, CDKN1B, CDKN2A, CDKN2B, CHFR, ESR1, FHIT, GSTP1, HIC1, HLTF, MGMT, PTEN, RARB, RASSF1, RB1, STK11, TP53, TP73, VHL
Column: 6604055a.nxml--Unnamed_2
Caption: of the overall frequencies of methylation found in SCCs and AdCAs is detailed in **Table 2**  Methylation frequencies in SCCs and AdCAsAPCCADM1CDH13CDKN2BCHFRDAPK1ESR1MGMTRARβRASSF1ATIMP3TP73

Paper: PMC2360246
